Source: Rummagene, which extracts columns of genes from supplementary tables. Genes are given as human symbols even where the study used another organism, and not in the table's order.

Genes (25): USP1 USP10 USP11 USP12 USP13 USP14 USP15 USP16 USP17L2 USP18 USP19 USP2 USP20 USP21 USP22 USP24 USP25 USP3 USP4 USP5 USP6 USP7 USP8 USP9X USP9Y
Column: ADVS-11-2406211-s002.docx-0-Gene_Name

Genes (24): USP26 USP27X USP28 USP29 USP30 USP31 USP32 USP33 USP34 USP35 USP36 USP37 USP38 USP39 USP40 USP42 USP43 USP44 USP45 USP46 USP47 USP48 USP49 USP50
Column: ADVS-11-2406211-s002.docx-0-Gene_Name_1

Genes (23): BRCC3 COPS5 COPS6 CYLD EIF3F EIF3H MPND MYSM1 OTUB1 OTULIN OTULINL PAN2 PRPF8 PSMD14 PSMD7 STAMBP TNFAIP3 USP51 USP53 USP54 USPL1 VCPIP1 ZRANB1
Column: ADVS-11-2406211-s002.docx-0-Gene_Name_2

Genes (25): ALG13 ATXN3 ATXN3L BAP1 JOSD1 JOSD2 MINDY1 MINDY2 MINDY3 MINDY4 MINDY4B OTUB2 OTUD1 OTUD3 OTUD4 OTUD5 OTUD6A OTUD6B OTUD7A OTUD7B UCHL1 UCHL3 UCHL5 YOD1 ZUP1
Column: ADVS-11-2406211-s002.docx-0-Gene_Name_3

Paper: PMC11558077
